Paper: PMC12696930
Gene lists read by software from the paper's tables and supplementary files (Rummagene). Names were converted to human gene symbols, whatever the organism studied; row order is not kept.

Column: 12943_2025_2468_MOESM1_ESM.docx-0-Gene_symbol
Genes (24): ADH4, AMBP, APOH, BANK1, C1QB, CD19, CD22, CD3D, CD68, CD80, CD86, CD8A, CDH5, COL1A2, CYP1A2, DCN, FAP, HAMP, IL7R, LYZ, PECAM1, STC1, TCF4, TTR
